Paper: PMC13754600 (part 2 of 10)
Gene lists read by software from the paper's tables and supplementary files (Rummagene). Names were converted to human gene symbols, whatever the organism studied; row order is not kept.

Column: 43587_2026_1247_MOESM4_ESM.xlsx-Markers_per_vascbed_all_tissues-Unnamed_57
Genes (1194): CCSER2 EDN1 BTG2 PRDX1 TACC1 RAC1 CLTC ITPRID2 RANBP1 PHACTR4 MYL12B BEX3 ITGA5 EIF3H NOTCH1 LRRC32 PLEKHG1 PSMB7 TFF3 TBX1 GSTO1 C1QBP TIE1 HIP1 PSIP1 FABP5 SYNPO BANF1 PYURF YY1 IGFBP3 LTBP4 PLAAT3 NDUFS5 CHST15 SLC25A3 PLLP PSMB8 HSP90AB1 TPM1 ATP5MJ SYNJ2 PTBP3 ZFAND3 DAZAP2 HNRNPD AMD1 COX7A2L GNG11 PSMB6 LAMTOR5 PRKAR1A PSMB5 MGST3 MYL9 COXFA4 SLC12A2 NUDC CALU ANO6 TCEAL9 MAP4 AKAP12 PRRC2C TMEM14C HSPA1A MTUS1 HLA-DRA KMT2E RHOC HIF1A UBE2E2 FAM120A MYL6 CFI MED13L MDM4 PPP1R14A NDUFV2 PTPRE SLC9A9 ENTPD1 FOS CAPZA2 MALL LMNA ASS1 IRF2BP2 NRP1 CST3 SEC61G ZFP36L2 HERPUD1 TMTC2 FNIP2 EXT1 ARL15 GFOD1 ID2 OLFM1 SH3BGRL3 RACK1 RUNX1T1 CAV2 RABAC1 IGFBP4 PARP14 SEM1 NASP CARD16 LEPROTL1 IGFBP7 DUSP23 KLF6 SNRPB2 FKBP2 ENO1 SEMA3D UBA52 MAN1A1 TCN2 LYVE1 SRSF7 MTSS1 DDX3X MMRN1 SRP9 MRFAP1 SSR4 RBM3 LTC4S JUN TAOK1 IQGAP1 PFDN5 PPP1R15A TGM2 SNX3 SH3D19 NEDD8 EIF3I CALM2 ANO2 PABPC1 TMEM123 SF3B1 PAPOLA UBB FAM167B BMPR2 PDCD6IP NHSL1 SRSF9 SERPINB6 SELENOM CAMK2D RNF181 PLVAP PDE1A MIF COX17 DLC1 DUSP1 NUCB2 ARLN EIF2AK2 MRTFB CD63 TBC1D22A AQP11 UGCG NAA38 GADD45B ABHD17A HLA-DMA POSTN COX7B COX6C RBM8A CCN2 DIPK1B DDX21 SH3GLB1 S100A11 CREB5 ID1 KPNB1 ATP1B3 TNRC6B LAP3 BPTF CCL21 COX6A1 TGFBR3 SSB TCIM HLA-DQA1 ZDHHC14 NFIA RERE GPX4 PEAK1 SNRPE RILPL2 TSPAN5 SEMA3G TIMP3 ATP8A1 ACTN1 RASAL2 THSD7A KAT6A HEG1 PPP1CB CLIC4 SERPING1 ZBTB7C PGRMC2 APOLD1 PPP4C PRCP RAMP3 RASGRP3 GJA5 COX7C DUSP11 MET PLSCR4 ZEB1 CFLAR RALGAPA2 TM4SF1 SLC3A2 PHACTR2 SPIDR HSPB1 MRC1 POLR2L HNRNPR SSBP2 MSRB3 PJA2 MX1 BCAP31 PEA15 MYCT1 MRPL41 ARPC5 SUB1 LRRFIP1 ATP5MG SLC14A1 AKAP13 FRMD6 PIK3C2A EGFL7 PLCB1 UBE2L3 CLEC14A IFI27 MSN MPZL2 PTMA HNRNPA0 ACTN4 HLA-B PARD3B EBF1 TMEM47 HMGB1 DAAM1 SEMA3A NDUFA3 DYNLL1 ATP5F1D UBE2I CEP68 PDCD4 S100A16 NDUFA13 CMTM6 GPHN IL1R1 KIF13A VIM NDUFA12 PCBP2 HINT1 NNMT RNASE1 PIK3R3 GABARAPL2 ERC1 RB1 TOMM20 VCAM1 ARPC1B SLC44A2 MBNL2 SAT1 AIF1L CBX3 TPM4 FLT4 DNM3 SIK3 CDK17 TNFRSF1A EVA1C KALRN ADRA2C RBMS3 GRN COX7A1 GARRE1 SERPINB1 ABLIM1 IFITM2 COL15A1 SPCS2 GSN DLG1 ARHGEF3 SNRK UTRN CALCRL PICALM RALGAPA1 NFIB WDR83OS GYPC PCNX1 ARHGAP29 RAPGEF2 NPC2 TIMP1 HYAL2 ADRM1 SYF2 PTPRM GPM6A ICAM2 SORBS2 RAB11A SWAP70 NAMPT PDLIM1 ATP13A3 NPDC1 SPCS1 STOM RHOJ SNCG SEC61B TXN PSD3 LAMB2 SEC14L1 PTTG1IP APRT N4BP2L2 CXCL12 EIF2S2 ITSN2 WSB1 NR2F2 LPP NRP2 HMGN2 IL32 CD81 NF1 GIMAP1 HIF3A BZW1 MIDN VPS28 PGK1 NPTN MBNL1 HSPE1 BRK1 GAS6 EIF3F GSTP1 C11orf58 NOP10 CLU CLIC5 RBP7 ITM2A TBCA SLC25A51 ATP6V1F UBL5 ENG MAP3K11 ARPC3 SMYD3 RHOB SMAD2 LHFPL6 PARD6G SENP6 MAGI1 ACVRL1 TSC22D1 IGFBP2 LIMA1 UQCRQ PCMTD1 PDE4D DENND4A ASAP1 TBC1D5 RGS3 PDGFB PUM1 PAIP2 NDUFB10 ADAMTS1 ADAMTS9 CYP1B1 JAG1 VWF OCIAD2 TMA7 ADGRF5 SNRPB COBLL1 SLC25A5 NUCKS1 UQCR11 NTN1 SH2D3C ELN TMEM109 CMIP SRGN SPARCL1 BST2 SMAD1 DYNC1LI2 ATP5ME PPIB PDXDC1 ARL4A DOCK9 CSDE1 IFNGR1 EDF1 CAPNS1 NR4A1 B2M TM9SF3 RDX AKT3 ADAM19 STARD13 ISCU SET GIMAP7 EPB41L2 JTB PPP2CB CCPG1 MACF1 YBX1 PAXX NUAK1 TEK NRN1 GJA4 GIMAP4 MRPL33 MBD5 ACKR1 RAPGEF5 TNFRSF1B TRAPPC1 ARID5B GAPDH EXOC4 MCTP1 AAK1 LINGO1 TSPAN13 FRMD4A FMO2 COPS9 ZNF385D TGFBR2 MCF2L CAVIN2 PRELID1 OSMR ROCK2 ADIRF PCBP1 UBXN1 GLIS3 CCT6A FBLN5 STAT3 MORF4L1 AUTS2 SEPTIN2 BTF3 C19orf53 LDHB SRI NDUFB1 SNRPF FXYD5 RBMS1 SOS1 HDGFL3 NOTCH4 RTRAF NDUFA8 AKAP9 HNRNPA1 EIF3K RNF144B BNIP2 TMED10 CCNI TM9SF2 PPIA PKP4 PSAP CYB5R3 SERBP1 SHE TJP1 CALM1 NCOA3 NDUFB7 PDE7B NAP1L1 ATOX1 ARL2 CA4 NACA ELOB CLDN5 PRDX5 ATRAID RBM25 HSBP1 ESAM LAMP1 H3-3A TMBIM4 PTPRB JMJD1C NRG3 FAF1 ETS2 SOD1 AFF1 NACA2 PROX1 INSR YWHAE TCF4 GNG5 TCF12 GATA2 CNOT6L SARAF SPARC TBC1D1 SRSF11 PALMD SBDS SKIL NEDD9 STMN1 NFAT5 ATP5PF NOP53 DLL4 KRT10 TRMT112 MZT2B DPYD HSPD1 PTPRG VAV3 SELENOK PRMT1 YBX3 TXNIP CNKSR3 LDHA SEMA6A ECSCR VGLL4 ARHGAP26 RELN GNB2 IFI27L2 HNRNPK BIRC6 PKM LYST CHMP5 LY6E ZNF638 GADD45GIP1 EFNB2 CLIC3 H2AZ1 C8orf33 YPEL3 EPS15 SSBP1 BAZ2B RAD21 SPAG9 TSPO FCGRT CD74 OAZ2 EIF4B ARHGAP31 TMBIM6 CD36 STC1 SNRPG CYCS CPAMD8 TPM3 DYNLRB1 SKP1 ARF1 CALR PNRC1 EIF1 EIF1B PECAM1 EIF3A TANC1 ARL6IP4 SDCBP VAMP5 EIF1AX NDUFA2 NUCLEOLIN SEC11A REV3L LAMC1 ABCB1 ASRGL1 PIM3 EIF4G2 CHCHD2 COX6B1 PLS3 CALD1 QKI VEGFA CCNY TTC28 ZNF706 PTPRK PPFIBP1 GALNT18 MGST2 PET100 SMG1 ADAM10 CTNNB1 CDC37 ATP5MK SLFN5 DDX24 CIAO2B ACTG1 MECOM PLCB4 DOCK1 SOCS3 CACNA1C NDUFB4 JAM2 TERF2IP CADPS2 FAU EPS8 PIEZO2 GMDS UQCR10 RIN2 EFNA1 HSPA5 HSPA1B KRAS PTP4A2 RORA LIFR CSGALNACT1 ZFPM2 SLC2A3 PSME1 JUNB HSPA8 TUBA1B TINAGL1 CDH13 KCTD12 NFE2L2 CFL1 AFDN SH3BP5 VTI1A EXOC6 TMEM179B PSMA7 FRYL EIF4G3 PTMS SULF2 CMPK1 COPE DST PLCG2 ATP1A1 PPP3CA PPA1 STING1 ATP5MC2 TUBB1 LDB2 S1PR1 HMGN1 LGALS1 PSMB9 IL6ST TANC2 ANXA1 CIRBP TSHZ2 UBC JAG2 ITGA1 NCKAP1 RCN1 SUMO1 NDUFA11 EMCN ANKRD17 ATP6V1G1 ATN1 GNAI2 COLEC12 WARS1 PSMB3 PSME2 OST4 PFDN2 VAMP2 ITGA6 ASH1L NDUFS6 GTF2I TMTC1 SMDT1 TMEM219 PPP1R2 CD34 CSNK1A1 EIF3E NFKBIA DSTN SPTBN1 SERPINE2 NDUFA1 GLUL IFNAR1 CDH5 ATP5F1C UBE2J1 RUNDC3B DDX17 HLA-A NOSTRIN PPP1R13B ECE1 PRKG1 GNB1 FUT8 GHITM MEF2C ANAPC11 LAMTOR4 FBLN2 NEK7 SF3B6 PRKCH ST6GALNAC3 H2AZ2 PDLIM5 ELF1 DAD1 BTNL9 ADD1 SH3RF3 DNAJB1 ETV6 ZNHIT1 YWHAB RABGAP1L CLIC1 CAV1 RRAS IFI6 PDIA6 PTPN14 PLXDC2 SUMO2 CRIP2 CCDC88A IGFBP5 PIK3C2B CEP112 MEF2A HSP90AA1 FOXP1 KTN1 SOX18 EPB41L4A PREX1 SBF2 ATRX SYNE1 SPRY1 COMMD6 TMSB10 DIAPH2 CHD9 HIPK3 STOX2 ATP5PD PSMA1 NUMB HNRNPA3 MAST4 ATP5F1B NEURL1B ARL2BP SLCO2A1 SPTAN1 STAG1 MARCKSL1 ARID1B LGALS3 ALPL FCHSD2 CTTNBP2NL FBXL7 LDLRAD4 MGP TMEM59 TNFSF10 MYL12A RSRP1 TRIR LIMS1 FRMD4B ELF2 COX7A2 TOMM7 CD58 TMEM50A HLA-DQB1 ADD3 ATP5IF1 HLA-DPB1 MMRN2 DICER1 KIAA1671 VEGFC ERG FCN3 TSPAN7 RGCC DOCK11 FNDC3B ARHGEF12 HSP90B1 ELK3 CD59 LAMTOR1 SELENOF ICAM1 CELF2 ZBTB20 YWHAH DIPK2B EFNA5 ARPC2 APBB2 ENTPD6 EEF1B2 SNU13 NXN HP1BP3 NCOA7 LGALS3BP FLNB IFITM3 CYYR1 TMOD3 SAP18 GUK1 ANXA2 CASP4 PTPN12 FLI1 RBFOX2 CNBP KLF4 MIB1 MYH9 PGRMC1 MGLL RAD23A RAMP2 ITM2B PRKN SYNE2 SOCS2 ESYT2 RAPGEF1 DEPP1 TAGLN2 SLC38A2 NDUFAB1 PLPP1 POLE4 LIMS2 LIMCH1 ISG15 KRTCAP2 NAA10 PREX2 FRY SMAD6 TSPO2 VDAC2 NDUFB2 GNAS FZD6 S100A10 PCSK5 PEBP1 PSMC3 TRIO AURKAIP1 NDUFC1 EPHA4 APP PLPP3 RBM6 ORAI1 CD151 RAB13 SELENOW SCP2 LPCAT2 CRYBG3 CSTB CFH CYBA SRP14 WWTR1 ATP8B1 PBX1 NDRG1 UACA PTEN ARF4 LAPTM4A PSMD8 PRMT2 GSTK1 PSMA4 CD46 NDUFB9 LPAR6 PKHD1L1 ATP5F1A CDC50A HLA-DRB1 EPAS1 ARPP19 WNK1 CPNE8 EIF4A1 CDC42 ELOC PLXND1 NDUFAF3 THBD SASH1 LAMA4 HES4 SERF2 EIF5A CNN3 KANSL1 HLA-DPA1 SSH2 RBX1 ANP32B CAPN2 FN1 CXCL2 MPP7 SUMO3 ANGPT2 TPO LAMP2 MRPL20 HLA-DRB5 AKR1C3 CANX EEF1D RAN TFPI DBI EHD4 PLAT COX8A GUCY1A1 FIS1 TUBB FABP4 SCARB2 AOPEP ANXA5 PAK2 DOCK5 COX5A RASGRF2 ZBTB16 CNTNAP3B TC2N IL33 BCAS3 ZNF521 NPM1 C12orf57 ANXA3 ID3 ARL6IP5 ZFP36 SERINC1 FAM107A PITPNC1 PFN1 YWHAZ TLE5 IER2 AQP1 CDC42BPA PGM5 TBCB ZBTB38 YWHAQ SORBS1 COX5B CCDC85B ITPR2 CDKN1C CAVIN3 SOX17 CD93 GABARAPL1 RALB EMP1 PPDPF ITGA9 GPX3 DLG2 PTK2 UQCRB AP2S1 ANAPC16 FLRT2 USP34 JUND FLT1 CEBPD MAML2 FOXN3 POMP AHNAK TMEM258 ERH AZIN1 TPI1 DNAJA1 ATP6V0E1 STK3 REEP3 ELMO1 KLF2 MKLN1 BBX HSD17B12 COX4I1 HMGN3 EFCAB14 SLIRP ARHGDIB DEK EXOC6B CCN1 TUBB6 NUCB1 KIAA1217 FGF2 WWOX ABLIM3 FLNA TIMP2 RBPMS PSMB1 TGOLN2 LRMDA MAPK3 CARHSP1 FKBP1A SNTG2 CDKAL1 EMP3 PRSS23 EIF3G SYNGR2 PSMB2 RAB14 BCAM SERINC3 PLAC9 ADAMTS5 KMT2A UQCRH ARID4B NCOA1 CHMP2A TCEAL4 G3BP1 PELI1 PODXL LMCD1 DNAJC8 ROMO1 TMED2 SSR2 IFI44L ARGLU1 TMEM88 HECW2 H3-3B CFAP36 LSM3 S100A13 ADAR CYB5A HNRNPF VPS29 EEF2 HNRNPU ATP5F1E TMED9 ACTB ENY2 EID1 PARK7 RFTN1 STON2 SEC62 HEY1 SNRPD2 ZNF207 ATP5MC3 GNAQ SNRPD1 KLF12 TM6SF1 S100A6

Column: 43587_2026_1247_MOESM4_ESM.xlsx-Markers_per_vascbed_all_tissues-Unnamed_73
Genes (851): CD34 SOX18 CALD1 PABPC1 LYN ICAM2 HES4 LIMS1 TCF7L2 JAK1 PARP14 KLF7 LGALS3 LNX1 MAP4 TFF3 THSD7A LEPROT LMNA ARHGEF12 SPARCL1 CAPN2 ADAM15 MGP LRRFIP2 EMP3 EPB41L3 NFATC1 TEK EGR1 SAT1 FKBP1A PROX1 LRCH1 OSMR CAPZA2 TCF4 ENPP2 CELF2 SLCO2A1 TFPI SEMA6A HSP90B1 NFAT5 FLT4 DAD1 RAMP3 ICAM1 S100A11 SYNPO LAP3 CD151 HLA-E SHC1 SCNN1B STON2 CLDN5 MYCBP2 PTTG1IP TBC1D1 HLA-DRA COX8A SRGN HMGN3 ATP5F1E CDC42EP3 PIK3C2B PDCD4 ITGA5 ERG BTNL9 ZNF521 ACTN4 THBD TIE1 ATF6 ARHGAP29 NPDC1 FOXN3 GADD45B STXBP6 ACTG1 TGFBR3 GYPC ID1 CSTB ANXA1 DUSP23 RABGAP1 UGP2 CAV2 LTBP4 LYST POLR2L EGFL7 EPB41L4A DOCK6 NR2F1 SOCS3 FAF1 CLASP1 ABR HLA-DRB1 BTG1 DOCK5 LAMC1 UQCRQ ARL6IP1 LTC4S ERC1 RAPGEF2 GABARAPL2 ENG IL1R1 BTF3 NTN1 AAK1 CD9 GNG12 KDR NECTIN2 GNAQ FOXP1 HERPUD1 SELENOW RAMP2 ASRGL1 GATA2 ZFPM2 LEPR APBB2 EFNB2 CYYR1 MYH9 GJA1 CAVIN1 ABI3BP PLPP1 NOSTRIN RGCC IGFBP3 LAMB1 LRMDA EVA1C HLA-DPB1 CDKN1A SSBP2 RELN LGALS1 EFNA5 ANO6 CTNNB1 RFX3 ANXA5 IFNGR1 GLS EMP1 CD36 SNRK CYSTM1 ANKS1A CAMTA1 SH3BGRL3 CPE CRIM1 SEC61B MIDN C1orf21 SKIL WSB1 XAF1 PELI2 PLLP PKHD1L1 KCTD12 ADIPOR2 MLEC IFITM3 PBX1 RALGAPA2 TMEM165 CAVIN2 EPS15 FABP5 TGFBR2 CALM1 ITGB1 PLSCR4 EHD4 TIMP3 ETS2 EXT1 REEP5 GAS6 TSPO MECOM PLXDC2 FXYD5 HERC1 NOTCH4 GIMAP4 ARL4A STMN1 SQSTM1 CLEC14A FRMD4B TPD52L1 REEP3 MEIS2 MSN TES MET COL4A1 STK3 FBLN5 PPP1CB STOM PIGR PTPN14 ADGRF5 DYNC1H1 CTNNAL1 ISCU MARCKSL1 EEF1B2 ZFP36L1 PAN3 NFIB PXN PTPRM GNG11 HSD17B11 SARAF TGOLN2 MCTP1 ITM2A KRTCAP2 CCL21 LUZP1 IGFBP4 PLS3 TUBA1A PGM5 NHSL1 SERPING1 ECE1 QKI PIK3R3 TNXB TSC22D1 CCNY CD47 PALM AKAP13 SH3D19 ELMO1 MCL1 ACAP2 TMEM50A ENTPD1 HIF3A RB1 RAPGEF5 SLC2A3 UBE2B ITSN2 FAM171A1 EBF1 HLA-DPA1 DIAPH2 TUBB6 SEMA3G NEDD9 MMRN1 MYOF OAZ1 TACC1 TINAGL1 PPIA TMED10 MYO1E PARD6G ATP8B1 SLC38A2 TPM1 SMTN RASA4 TRIO SYNJ2 DST GFOD1 TSPAN5 SERBP1 TIMP2 PLIN5 CDH5 ST6GALNAC3 PTMS LRP1 NUAK1 MAF TM4SF1 CMIP PALLD NRP1 SERINC1 FBXL7 ARHGAP31 DLG1 IFI44L CCDC47 PICALM DLL4 CHIC2 DPYSL3 MIF CALR DOCK1 PKP4 GABARAP LHFPL6 BTG2 FNDC3B JUND UVRAG CD46 GPM6A NTN4 RSRP1 LY6E LITAF UBC PODXL COX7B ADIRF RBPMS HSPG2 ID3 CD63 LYVE1 EXOC4 DSTN TSPAN4 PCCA ZFAND5 COX5A PRDX5 TANC2 TPM4 PLCG2 PTPRG TNFSF10 NCOA1 KIF13A ZFP36L2 BCR GMDS SYNE2 ITGA1 SWAP70 SPTBN1 POMP JAG1 ABLIM1 ARID5A NFIC PLPP3 PITPNB TNS1 OAF YES1 SELENOM CD93 PPP1R2 NUCB1 IFI6 ARID5B PITPNC1 SNX9 DPYD SHE MPZL2 PSAP RFTN1 CTNNA1 EIF1 TSPAN14 MGST2 ATP6V0E1 DLC1 SP100 IL33 CDK17 CNN3 KANK3 C12orf57 PRDX1 IFITM2 LRRC32 PARD3B RAB11FIP1 NUPR1 PAK2 FBLN2 KALRN FN1 CLU ARL6IP4 EPB41L2 ODF2L YBX1 HSPA5 AHNAK GLUL PLCB4 HYAL2 HLA-B CYTH1 PPA1 PRKCH NPEPPS ROCK2 RAB11A FABP1 SEMA3A MACF1 ZBTB38 BNC2 SERPINE2 TGM2 MYO6 CST3 ZFP36 PELI1 PKIG EIF4G3 ARL15 RAPGEF1 BHLHE40 LPCAT2 FAM107A GSE1 MAP3K1 CRIP2 CCDC85B PTPRK IFI16 CLEC3B PTPRB SVIL PIEZO2 CD74 TC2N HLA-C FBLIM1 PRSS23 CFAP36 PTK2 CHST15 HEG1 TAGLN2 HINT1 ITPR2 HEBP1 RASGRF2 HPCAL1 PEAK1 DDIT4 ELF2 FCHSD2 GNB2 NDUFC1 DENND4A RNASE11 MRPL33 EDNRB CNKSR3 TNS2 ASS1 AKAP9 VAV3 COBLL1 EFEMP1 ENY2 MGLL ABCG1 AFDN TUBB SOX17 PHIP ARL6IP5 CTNND1 GUCY1A1 PSMB9 PPDPF SDCBP NR2F2 S1PR1 ITGA6 HDGFL3 NDRG1 PHLDB2 RNASE1 TMSB10 UBE2J1 IGFBP7 PLVAP ESAM NFKBIA TRIOBP NR4A1 COL4A2 PLD1 FLT1 SEMA3D ZBTB16 ACKR1 MPP7 NES ADAM10 KLF6 COX6C TBCD BCAP31 PLXNA2 SEC14L1 ERICH1 EXOC6B LDHA HLA-A CADPS2 RTN4 CSGALNACT1 MED13L CDC42BPA CD320 SERP1 MCC COLEC12 COMMD6 HSD17B12 TCF12 FLOT1 SERPINB6 ANP32B EMCN GLIS3 NACA ZDHHC14 CFH MCF2L ITPR1 MYO1C PRELID1 PPP1R12A AKT3 COX6A1 MMRN2 RACK1 UTRN ATP2A3 SULF1 RBFOX2 BST2 PREX2 TNFRSF1A NUMB ECSCR ELN TIMP1 FLNB BMX SORBS2 SYPL1 LIFR LAMP1 FKBP5 SELENOP MTUS1 LIMS2 ADD1 SLC4A7 PLSCR1 OST4 BMPR2 FCGRT SLC25A6 BCAP29 KLF3 PLEC RORA LRRFIP1 DAZAP2 DAAM1 PDE2A KIAA1217 DDX24 FLI1 CDH13 CEBPD UQCRB S100A6 SLC38A1 IRF2BP2 CD55 PTPRE RASGRP3 ADGRL2 VGLL4 RABGAP1L RDX ARHGAP26 UACA THSD4 PTPN12 PDLIM1 GALNT18 VAMP5 TSHZ2 ASPH SPTAN1 CCNI FAM107B S100A10 MAST4 TANC1 SBF2 PDLIM5 PPP3CA PSIP1 MAN1A1 CLIC4 GRN ARGLU1 FEZ2 PDCD6IP ANXA2 PTGIS RHOB CEMIP2 ATP1A1 GRB10 TBX1 SRP14 NCOA7 GNAI2 VEGFC ZNF706 NASP ADAMTS1 LIMCH1 ACTN1 SCN3B ADGRL4 VPS35L PHACTR2 ITM2B RAI14 ARHGEF3 TSC22D3 FRY KIAA1671 RAPGEF4 SMYD3 NDUFA1 GSN RPGR AFAP1L1 NAA38 ATP5PF MGAT4A DEPP1 CXCL12 HSPB1 ABL2 CYB5R3 PLCB1 SYNGR2 BPTF CAV1 ANGPT2 EXOC6 GNAS PACSIN2 EIF4G2 NF1 SSH2 SPTLC2 NPC2 APP SRPK2 PDGFD APOLD1 ELK3 TCIM RASAL2 TXN TNFRSF1B RHOJ KLF2 HIP1 EDN1 MYL12B ZEB1 CNOT6L GULP1 SLITRK5 ETV6 ADGRG3 ZNF385D MEF2A EPC1 CEP112 CREB5 CTTNBP2NL ST6GAL1 MALL FRYL TTC28 PDE7B NRP2 NCOA3 ITGA9 PCSK5 BACE2 NXN SPRY1 EIF3E JUNB NOP10 HSPA8 DUSP1 NPM1 JMJD1C LRRC1 GABARAPL1 CYP1B1 LMCD1 SYNE1 JAM2 CRK PDE1A SNTB2 EPHX1 CNBP IL32 JUP ABCB1 ENOSF1 HNRNPH1 FNIP2 REV3L NNMT COX17 STOX2 YBX3 NAMPT CXCL2 LAMA4 FGL2 TSPAN2 TSPAN7 BCL2L1 ACACB SMAD1 GPHN ATP5F1D PRCP PDE4D SULF2 AUTS2 DGKH INSR B2M RIN2 EPHA4 CFLAR RBM3 MAML2 SH3BP5 MAGI1 CD81 STX7 CNTNAP3B SLC3A2 IFITM1 POSTN SNCG SNTG2 RBMS3 FOXO1 RGS3 CALCRL BCAM GMFG IFI27 PPFIBP1 MYRIP APLP2 NFIA RAC1 OSBPL1A IFT25 LIMA1 YWHAH TUSC3 HEY1 MBNL1 DSP IL6ST IER2 PTMA HIPK3 MEF2C SMAD6 MAP4K5 FXYD6 CTSD GIMAP7 NR3C1 ADGRG6 EMP2 PPP2R5A SMURF2 VIM LAYN AKAP12 CD99 PALMD PIK3C2A SPARC SCARB2 SHANK3 COL15A1 ANO2 EPAS1 ABCC4 DYNLL1 GIMAP8 PNRC1 VWF TLL1 ETS1 SLC22A23 COL8A1 VPS13C ARHGAP17 UQCR11 ASAP1 ADD3 SGK1

Column: 43587_2026_1247_MOESM4_ESM.xlsx-Markers_per_vascbed_all_tissues-Unnamed_81
Genes (1909): FBXL2 STK24 GRAMD2B RIC1 NDE1 MAF TIMP3 PAPOLA ATP8B1 PHLPP1 MAP4K3 PRX PRKAR2A PROX1 NFATC1 PDIA5 EEF2K DLGAP1 RANBP3L RFX7 AFF1 OSBPL5 PCDH9 RIPOR2 ADAM17 SPOP KIF13B SHROOM4 CBR4 SMAD6 BTNL9 KIAA1549L MMRN1 RNF168 BACH1 SMOC1 PITPNM2 CREB5 DOCK6 CHSY1 ZNF704 DEPP1 PTTG1IP MAP2K5 TLE1 C2CD5 MACROD2 AVL9 TPM4 HYAL1 TRPS1 IL13RA1 DOCK7 PRCP RABGAP1L HIPK2 TMEM117 GALK2 AHDC1 FNDC3A RAMP3 CTNNA1 CARMIL1 ATG7 PIEZO2 PAN3 CRHBP SFMBT2 HMBOX1 TMEM44 FAM171A1 HSD17B12 AKAP13 REEP1 TNKS GLIS3 SLK BCAP29 EXOC3L2 HIP1 LMO7 ERBB4 KIAA1549 MAP3K11 PTPRJ HSP90B1 SLC4A7 SYNE3 RAPH1 TBCD TMCC3 NFKBIA CCNT2 MAGI2 FBN1 LIMCH1 TMSB10 PDE1A SLC44A1 ECT2 DIS3L2 MRC1 JAM3 TLN2 ITGA11 AMOTL1 OTUD7B ODF2L SLC3A2 SEPTIN9 ANKRD28 CNOT2 JAK1 TJP1 JAG1 NPIPB5 PPM1H ARHGAP5 UNC5B DENND4C SFPQ RBPMS PPFIBP1 MPP7 DCLK2 ZFAND5 KAZN ITGA6 CYTH1 OLA1 SH3KBP1 PSD3 SPECC1 MINDY2 UBE2J1 ZEB1 TGM2 HIF1A ITIH5 FOXK1 ZNF618 RALA KIAA1217 RFX3 GPCPD1 MAP4 NPEPPS HNRNPM DST DPYSL2 ZFPM2 VEGFC PARVA ARL17B ARHGAP31 MAP2 CTNND1 KTN1 SDCBP DENND2B KHDRBS3 MVB12B CALD1 CSGALNACT1 SHANK3 UBE2G1 HLA-DPA1 RALGAPA2 NOS1 JAG2 SNTB1 STK39 KLF2 NRXN3 CEACAM1 HYAL2 SMAD9 BCR HIF3A CCDC200 PPP3CA HS6ST1 TFPI PRKCE TMEM184B PTPRK HNRNPU ENG GSN INPP5D SPC25 TEK NRCAM RHOA WNK1 NOS1AP FYN RPTOR ERCC6L2 RHEB PRDM2 RCAN2 SERPINE2 IRAK2 RGS3 ZNRF1 BDP1 FERMT2 BACH2 EVI2B GPR176 RAB14 MCL1 TMEM204 GSTP1 USP12 UBE3A MIDEAS UGGT2 SH3BP4 NOSTRIN KIF13A DUSP11 DYSF ATP8A1 CCSER1 ARHGAP21 MYO9B CCDC178 MYL12B CACUL1 TRAK2 MCTP2 SCYL2 GLUD1 COL15A1 KLHL2 MMRN2 THSD7A TRAPPC10 ACTN4 NR4A1 WWC2 PLS3 TBC1D13 PLCG2 ADIPOR2 CHFR PSAP DOCK5 RAB12 GAPDH MSRB3 IFI44 APOO DOK6 ERICH1 FRMD3 MAML3 PTEN PLEKHB2 PRSS23 FBXL17 UBE2R2 KLF12 PREX2 SCFD2 WASF2 TSC22D2 VPS13C SEC14L1 PDXDC1 STX7 SRGAP2B CCNI DDHD1 MAX IGF1R DIP2B SRGAP1 RNF19A SAMD4A ANKS1A JAK2 FUBP1 UBAP2 STAU2 TBC1D14 AFAP1L1 HUWE1 PLXDC2 RASSF8 HPCAL1 LMNA SULF2 CCDC7 CHM SLFN5 CEP85L LYPD6B TBC1D9 EPHB4 PLCL1 PPP1R21 RGS12 SERINC5 FBXL7 SPRED1 NRP2 IP6K1 ASAP2 JAZF1 FBLIM1 SYTL2 WDR70 LUZP1 STON2 RELN ADGRL2 HDAC8 MTSS1 ABCG1 APBB2 ANKRD26 NUP214 TLK2 KCNIP1 EPS15L1 TTC28 SCARB2 ARHGEF7 PPP3CB SPARC SASH1 TACC1 GIPC2 ARID5B EPB41L4A DOP1A SLC39A11 TRAPPC9 GNB1 LIMK2 BCL7C JADE1 NAMPT KCTD3 SEC24B PTPN14 ZFYVE28 MCAM STXBP6 RASA2 GNG7 CNOT6L SKAP2 SIPA1L2 ARAP3 PPP1R13B IGFBP7 LMBRD1 BCAM RIMKLB KLHL24 DENND4A NFATC3 SLC22A23 KIF26B ERG S100A6 AZIN1 PLCB1 ZNF652 ATP2B4 CD74 TEAD1 SLPI RAPGEF3 MCF2L GALNT15 NIPBL SYNJ2 SLIT3 RNF144A UHRF2 ZSWIM6 SPP1 TMC7 NKTR HNRNPDL FBXO21 DDIT4 CYRIB MIS18BP1 SPPL3 C11orf58 NECTIN3 ARHGEF28 DLG2 MPRIP PDE3A TASOR2 CELF2 DNMT3A RAB3GAP1 SLC2A3 BTBD3 LIMA1 STARD8 WDFY2 PPP4R3B RORA RNF152 RAB8B RUNDC3B CPT1A LIFR SPATS2L MAP4K4 FRMD4A RBMS2 ITSN1 TMEM123 CD93 LPCAT2 LNX1 PDCD6IP PTPRE PACSIN2 EFNA5 KDR IGF2R NUP153 ARID1B ZC3H12C NF1 IGFBP4 EDIL3 ID1 NFIA GNAQ B2M ZNF438 STARD13 ACACB EPN2 ABLIM3 EPS15 HIVEP3 PEBP1 UNK SESN3 TPST2 SHROOM1 KCNIP4 RALGAPB SMAD1 PDIA3 DLL4 STK32B PLD1 ANO6 UBE2H RAB1A TBC1D8 ARHGEF3 NR2F2 SH3BP5 UBE2E1 MTUS1 RGCC ANKRD44 PDLIM1 DIP2C CNDP2 PPP2R3A LYN LAMA4 BTBD9 KCNMB4 SLC26A3 PRR5L MYO15B MAPK14 PLPP1 DDAH1 MAP1B SPRED2 TGFBR3 RANBP17 GULP1 TMEM131 EEPD1 CAPZA2 RANBP2 SGIP1 ACTR3 WBP1L CHD7 STK38L CMIP QKI TCAF2 APOL3 NID1 MID1 ANKH APOLD1 PRKAA1 SVIL SMYD3 SIK2 NCKAP1 CUEDC1 ACSL3 NR2F1 GJA1 CREM TINAGL1 MBNL2 RSRC1 HTT SEMA3A ITGAV VPS53 DNMBP ZBTB20 IMMP2L KAT2B PHACTR2 RBFOX2 BAZ1B CEP170 PLEKHG3 PIK3C2A LUC7L3 MOSMO RBMS1 USP31 SUN1 FLNB CA8 OSBPL3 RNF130 STOM PRKAR1B ITPRIP TSPAN5 SMURF2 SERPINB6 NCALD JCAD GAB1 NSMCE2 DOCK8 ACTN1 CDC14B GALNT11 IL1R1 SCLT1 RGL1 CDC27 SLC14A1 CLIP2 MAST4 GNB4 RRBP1 NUAK1 KCNE4 FRMD6 VEZT COMMD10 VIM PKHD1 APPBP2 MAP3K1 DENND1B IL7 SEMA6A LRRC37A3 LRRFIP2 KIFC3 ANKAR NRG2 FKBP5 PIP5K1C UBE2E2 ZRANB2 CDC37 FAM219A TCF12 CALCRL WWTR1 MDFIC2 EMP1 SAMD8 TNPO1 SV2B ERC1 AOPEP PPP1R16B ACBD6 PPP1R2 EMP2 EPHA3 CRBN PCNX2 POLR2A TRIM2 ANKRD36B TNRC6B GAREM1 LAMB1 GRB10 BCAS3 USP9X SYNE1 ADAM9 PRAG1 PLEKHA7 IFT25 CBFA2T2 RAPGEF4 SCN9A VMP1 OXR1 NDFIP1 TSPAN18 RABEP1 PPP1R12A CLK1 TM4SF1 NUDT4 RILPL2 NEDD4L CD9 RUFY2 NEDD9 TC2N ITPR1 FAM120B SPAAR TPTEP2-CSNK1E PPM1F ANKRD12 WDPCP SMAD3 TRPC1 SETBP1 EXOC6 TPD52L1 RTN4 CGNL1 EXOC1 PLCL2 CHKA CYB5R3 CTPS2 STXBP5 CDK19 FOXO3 NAALADL2 TACSTD2 CIITA GPHN IFT140 MGAT5 TMOD2 FGGY ESR2 REV3L SMG1 CFH TSPAN12 PKHD1L1 CNST MERTK ANKRD36C AGPAT4 EIF2AK4 HSPG2 POLK PCNX4 HLA-DRB1 SRGAP2 GALNT10 DISC1 DLGAP4 ANAPC16 SOX18 SH3GL1 AKAP1 LAMA5 ANGPT2 SLC9A9 PELI1 ENPP2 PDCD4 RIF1 SOX5 DGKI ANKRD29 ATP13A3 ENOSF1 PCBP2 DYM FBXL4 IREB2 UST UNC13B APP TBC1D12 NR2C2 TRIM44 MTMR2 DYRK1A SIK3 INPP4B NRIP1 TMEM59 CLASP1 TBCK SUSD6 UACA PELI2 EML4 HIBCH CCDC88A PKIG AAK1 EXOC6B ZEB2 AK3 FCHO2 FLT4 EPG5 KLHL3 TMEM255B TIE1 PXN PIK3C2B PTPRM NEURL1B GPM6A RSRP1 PHACTR1 RNF180 ANO10 TTC19 FZD4 AQP1 VCL LHFPL6 CD36 AOAH CLDN15 RNF24 CHIC2 DPYD DGKE PDE2A ARHGAP12 CAMK2D ZNF91 GRK5 ADK HERC4 PECAM1 CEP68 SUPT3H GARRE1 TRIOBP WLS LTBP4 MIB1 NRG3 ARHGAP18 WWP1 DYNC1H1 ESM1 AQP11 ABO SH3BGRL ZNF407 ADCY1 SRGN ARHGAP35 ZNF462 MAP3K4 B4GALT5 SPG7 TAOK3 MYO1E BST2 LRP5 MED13L STIM2 ESAM LATS2 GFOD2 TMEM87A MSN AUTS2 CNKSR3 BOC SNTB2 CAV1 SON PDZRN3 BICD1 ATP1A1 GFOD1 IL6ST ARHGAP24 AHCYL2 ATXN7L1 NEK7 EEA1 VWA1 RAP1A FAF1 PLAT DEPTOR FMO2 AEBP2 SOS1 HLA-B SPRY1 UBE4B SSH2 RSU1 UBC ECHDC2 MYL6 SESN1 MAP3K12 OPHN1 LDB2 GLS SLCO4A1 HIVEP2 ZBTB46 PCMTD1 MECOM MRTFA DHFR PIEZO1 DCAF6 FNDC3B RUSC2 SLC38A1 PCED1B ZCCHC14 SMAD2 BCAR3 DMTF1 SKIL ARHGAP6 FBLN5 SULF1 ABL2 EXOC4 TNXB MRPS6 ARL15 ART4 DENND6A CLIC4 ARID1A TET2 MTREX DUSP1 CELSR1 CRACDL PDGFB PAX8 CABLES1 SNCAIP TRA2A LYPLAL1 NR3C1 ITGA1 LARGE1 COG5 RARS2 HECW2 EGFL7 ATP11A PHLDB1 PCDH11Y PDE7B TGFBR2 ZFX CRK SLC12A1 AKAP12 ABCB1 EPHA4 TMEM181 HERC2 ACTG1 ANO2 ADAMTS9 KIF16B TTC3 CBL PKN3 ANKRD17 UTRN SMIM12 CCND3 WWC3 ABL1 ZNF254 ROBO1 MTHFD1L ZNF521 ALPK1 DIPK2B FOXP1 DAP ZNF423 TSPAN13 SQSTM1 SLC7A6 ITGA9 DAAM1 PRKD3 HERC1 MYH9 EXD3 REPS1 MAP2K4 FANCC FUT8 ELOVL5 SUMF1 AQP2 MGAT4A CCDC88C FN1 NDEL1 SOX13 NOS3 MBD5 SMC5 TSHZ2 CPPED1 TMEM51 AUH LMO2 CCL21 PLCE1 CMSS1 ADGRB3 PKM MTMR10 CEP112 RYBP SCFD1 ARHGEF10L GAS7 RNF149 ATP6V0E1 RNASE1 LRRC1 RABGAP1 ZFHX3 TOX2 CALM1 RAB2A CRIM1 RAI14 ZHX2 MAP3K2 TDRD3 PKP4 EFNB2 RELL1 ELK3 SCIN TSPAN14 RESF1 NR6A1 DRAM1 PPP2R5C POU2F1 ZNF280D S100A11 MCF2L2 RAP1B GNA14 ELAPOR2 PRKAA2 HSP90AA1 SPTAN1 ALCAM LEF1 COL4A1 ATP10D NAIP MARCHF6 MGMT RYR3 GAK STX12 ARAP2 RARB NOTCH4 IP6K2 IQGAP1 LDLRAD3 NINJ1 ACAP2 SNRNP70 NTN4 RBM25 SGK1 SH3RF1 SH3PXD2B SENP7 PPP1CB PRTG ADAMTS6 LRRC32 BAIAP2 RAP1GDS1 GPRC5B SH3RF3 DTNBP1 TNFRSF1B HSPB1 TAMALIN LRMDA GALNT1 LAMC1 ATXN1 TRIM56 IGFBP3 IQCK PRKAR1A NEDD4 AFAP1L2 CYTH3 BICRAL MRPL33 VPS37B FARS2 SLC16A7 MYOF FMNL2 MDM4 ELP4 DLGAP2 PALMD RHOB MSRA COL18A1 TDRP PCNX1 CALCOCO2 TNS3 DGKZ RIPOR3 CCDC33 RAPGEF5 PEAK1 MBNL1 LONP2 BAIAP2L1 LYST EIF3A DENND11 SRPK2 POGZ ADAM19 PARD3B SLC25A13 DECR1 ZFAND3 MYL12A SREBF2 TNS1 AGTPBP1 CACNA1C ARHGAP10 REEP3 UVRAG MYO1C MYEF2 STRN3 BMP2K CD46 NPNT OGT HDAC4 MIDN CYSTM1 CRADD EHD4 SH3RF2 TBC1D1 LGR4 ASXL1 KMT2E EFNB1 KLF6 XKR6 DIAPH2 ZDHHC17 CACHD1 DPH6 SGMS1 ADGRF5 ZNF721 TRAK1 ITPK1 RBP7 ANXA2 ESYT2 CPEB4 MN1 SNAP23 OSBPL10 DSTN BRI3 ZNRF3 STK10 HNRNPR NOVA2 CRYBG3 CCM2 ADAMTSL1 ABCB11 UTY FMNL3 CHST15 PLVAP CDR2 LARP1 SORT1 SH2D3C SLC6A6 LIMS1 ST7 PARVB MID2 LMCD1 MTOR CATSPERB ZBTB38 MEF2C LENG8 CDC42EP4 MARK3 COLEC12 AKAP9 FEZ2 MPPED2 CARHSP1 AKR1B1 EPB41L1 ST3GAL2 DNM3 STAT3 SKI GCNT2 BCAR1 SLCO3A1 TSPAN9 RASGRF2 CAMSAP2 TEAD4 RUFY3 HNRNPH1 SLC38A2 PLPP3 DUSP12 NDRG1 CD81 CAVIN2 SHE FAM168A TMTC2 ITPR3 KCTD16 CPNE8 SYN3 CHSY3 COL4A2 RBM5 CCN2 TULP4 THRB CCDC50 ZDHHC20 IL4R KIAA1328 RAB10 CDH13 FNBP1 TMEM47 ATP1B1 KDM5A BACE2 CHST11 CSNK1G3 ROBO4 SNX25 PRDM16 HECTD4 PALD1 WARS1 NAV3 NOD1 KPNA3 STAT5B RNGTT PPP1R9A TCIM PTPRG LINGO1 MICAL3 MYO5A GNG2 TSPAN2 MARCKS COBLL1 OAF SORBS1 CP PRKRIP1 MAGI3 JMJD1C HLA-DRA CEP350 DAPK1 HLA-E SLC23A2 RXFP1 SPTBN1 PLEC NPAS2 PLEKHA2 LPP TMBIM6 AMBRA1 KANSL1L AHCTF1 CERS6 TMCC1 DAB2IP C1orf21 PARD3 AP1S2 XPR1 LONRF1 CPEB2 USP53 EPC2 ELN IKBKB CNOT4 LEPR VWF FGD4 CFAP161 GIMAP8 SETD2 GAB2 TBL1X ZBTB7C PRKD1 ARHGAP23 CDK13 LAMA2 PREX1 DGLUCY ZNF160 AR PKD2 EPB41L2 ZDHHC21 MFHAS1 BTG1 CDC14A CAMTA1 SERF2 ITPKB ANKRD36 SOX6 VPS13A FRY MMP28 PDK4 ENTPD1 INPP5A ICA1 ADD1 FAM107B IPO9 ITGA3 ESRRG SMCHD1 IL18R1 VOPP1 WNT2B FGF14 DACH1 MAGI1 CCDC85A BRAF TMEM233 ARHGAP26 TM4SF18 ELOVL7 MCF2 CTTNBP2NL PLXNA2 PHLDB2 FAM149A FGF2 SRSF4 STOX2 PIAS2 NLK RIN3 WDFY3 NPAS3 PDE10A GHR PDE4B CARD8 FOSL2 SF3B1 EML1 MCC BMERB1 HLA-A MAPRE2 EPS8 GMDS AP2A2 RB1CC1 CD53 MED13 ASRGL1 WASHC4 DCAF5 FGFR1 ATP9B CDK14 RERE CCM2L FGD5 P3H2 EBF1 MYO1B PAM LTBP1 S100A10 PRKAG2 ATP6V1A MTX2 FGF21 EVA1C STT3B RFC3 CORO1C TSC22D1 PHF3 TLL1 CD34 HPGD ITFG1 NCOA3 IRAK3 AKT3 PRKCA SIDT1 SPATA6L DYNC2I1 GBE1 SLC25A37 ZMIZ1 ZNF366 FHIT USHBP1 ST8SIA6 PPARG RAB11FIP3 MBTD1 MGP PCCA ABCC1 SNTG2 SYNE2 PHYKPL FLI1 FAM174B XPO1 ADGRL4 EGFR PALLD CWC27 PACS2 IPO11 CNN3 RFC1 PODXL DNASE1L3 COL8A1 SPIN1 PDZD2 CERT1 PPP2R2A TM6SF1 SYNPO RASIP1 SPATS2 SOS2 CLCN5 TMEM87B PTK2 EXT1 ARHGEF2 SP140L MGLL TOP1 PLEKHA5 PRKACB AHI1 POLB CDYL2 BBS9 ETS2 PLA2G4A APLP2 PBX1 MYH10 ECT2L TMTC1 SNED1 KCNN3 MEF2A CDH5 PTPRB PLSCR1 TCF7L1 FOCAD SRP14 XAF1 HIP1R DOCK9 ADAM15 CDC42SE2 MGA SRSF11 ARHGAP29 TXNIP SH3BP2 KLHL5 GNAI3 ATXN3 TIAM2 RNF144B SESTD1 ETV6 MLXIP KLF3 NBEA BPTF TPM1 DSCAML1 SETX ZNF385D KANK1 VAV3 STIM1 TXNRD1 NEBL PHACTR4 PRDX1 TBC1D4 FAR2 TNRC6C THSD4 DNAJC1 DOCK1 KCTD12 ARHGEF12 HERPUD1 TMEM131L C9orf85 TBX3 RASGRP3 SHLD2 ULK4 PLCB4 STARD9 CHD2 GALNT18 FOXN3 DSTYK EVI5 CRPPA LPIN2 WDR7 GIT2 ST3GAL1 CCDC91 FBLN2 DDX17 OSMR CPEB3 HELZ YAP1 ZHX3 PCSK6 MPDZ PCGF5 QTMAN VPS13B EPB41L3 FBXW11 MYO5C CLEC1A TNFRSF1A TMEM245 ZNF83 NAV2 CPAMD8 TSC22D3 BIN3 GNG12 CAVIN1 HDGFL3 EHD3 SNRK CHD6 NCKAP5 LRP6 IFNGR1 ZDHHC14 PNISR CLDN5 COL3A1 TANC2 PFKFB3 AFF3 RNF115 FLRT2 DGKH VGLL4 AFDN HEATR5B EYA3 MXD4 AFTPH PDE4D SLC39A10 RAB11A AQP12A ADNP ABCG2 ACER3 RDX ITSN2 PHKB NT5C2 AGPAT3 HABP4 FOXP2 PPP2R5A ATP11C OSBP2 RIN2 EPAS1 NUP160 PMP22 PARD6G FKBP4 RAB11FIP1 PITPNC1 DENND5A EHBP1 CLASP2 ANKRD33B PER3 ADAR RASSF3 ATP1B3 SH3BGRL2 ZNF532 ZMYND8 FOXJ3 JAM2 SNX29 CMTM8 INSR CREB1 ABLIM1 RECK TRIM24 NR3C2 SAMD12 YIPF4 PPP3CC ITPRID2 BNC2 RUNX1T1 ADD3 TCF4 FBXW7 PRMT2 DOCK11 GPC5 SNX13 ECPAS AIF1L SBF2 VCAN LRCH1 YLPM1 RCSD1 ATF7IP2 MICAL2 IGF1 EMID1 CD109 FAM241A USP6NL ELMO1 ST3GAL6 PRKG1 KANK3 CDIN1 SSBP3 NUMB DENND3 ASAP1 NIBAN1 EPHB1 AQP7 AKR1B10 KRT19 FAM222B HOXD3 KIAA0825 RBMS3 GALNT12 DLG1 RPRD1A RFTN1 ARGLU1 PRELID2 UMOD GAS6 OSBPL9 ATM MCTP1 ROCK2 FNIP2 KANSL1 SH3D19 SLCO2A1 MYRIP PLLP CD58 CAMK1D FLT1 IGFBP5 LDLRAD4 WAPL MSI2 RCOR1 PPM1D CPSF6 AK2 FBXO34 ANK3 YAF2 CLEC14A SPARCL1 PLSCR4 H3-3B WSB1 L3MBTL4 CHRM3 DHRSX CACNA2D1 USP33 SIPA1L3 SCML1 C2CD2 MACF1 USP13 CAPN2 ABCC4 PLD5 SEM1 PIAS1 CCDC32 GLUL TFPI2 FCHSD2 TASOR RALGAPA1 PDGFD NBEAL1 NFAT5 CCDC3 CCSER2 QSOX1 FRMD4B FBXO11 RASAL2 DDX60L MAP4K5 NCOA7 CD55 TAF1 CADPS2 HDAC7 MEIS2 CTNNB1 SLCO2B1 KLF9 TPK1 MGAT1 WDFY1 NACC2 MALT1 ZNF710 ATP2A3 TACR1 S1PR1 ARRDC2 ARRB1 TMOD1 UBE2K AJAP1 ACTB SSBP2 OSBPL1A DHRS3 MLLT3 SORBS2 MON2 TRIO KDM4C RNF13 STAU1 SPEN CDK6 SPTLC2 AGAP1 CLU SWAP70 XYLT1 MYO10 CDC42BPA BMPR2 NUCB2 IL33 MAPK8 SCMH1 TRIM21 ITPR2 PHC2 SHROOM2 KIAA1671 ID3 ASPH FAM135A CTDSPL ZBTB16 BABAM2 CRIP2 RPH3AL SDCCAG8 GRAPL GSE1 CCPG1 SPAG9 PGM5 NIN S100A4 ANXA3 GPX3 RHOJ CCNH SMARCA2 NR5A2 ITGA8 ITM2B MAML2 NXN CELF1 KLF7 NRP1 FAT4 NTRK2 MCU MYO6 SLC2A9 ABI3BP ZC3H6 YBX3 TMEM65 CDC14C TAGLN2 SHOC2 PTPN12 KALRN FGL2 KPNA4 SLAIN2 PIK3CB SEMA3G CCNY PRKCH MAN1A1 ZFP36L2 SLC12A2 ADAMTS1 PBX3 PRKX NPTN TIMP2 NUBPL SSH1 EFCC1 FNBP1L EMCN MYO1D SMG6 EIF1 CLIP1 CDYL DENND2A GPATCH2 FOXN2 ITGA5 HLA-C PCSK5 HSD17B4 KCNQ1 RREB1 RAPGEF2 CD99 LIMS2 GJA5 TTC17 IQCJ-SCHIP1 TBC1D15 PSME4 HMGB1 LAMA3 CRYAB WNT5B CLEC16A HEG1 PTMA ABR INTS6 MDFIC TAX1BP1 SPATA6 PDE8A SCAPER MARCHF3 RPGR TLK1 NEK2 ETS1 CYYR1 ARHGAP17 PIP4K2A ARPC2 MBOAT2 LRRFIP1 SRGAP3 MECP2 RAPGEF1 CSRNP1 NFIB FOXO1 EXOC2 TBX1 ABHD17B ANKDD1A OCIAD1 NHSL1 IL15RA ST6GAL1 FUS CDK17 MAN2A1 TPCN1 MARK4 SEMA3D KLHL14 FARP1 MRTFB CEMIP2 NAV1 PDLIM5 CCNL2
